Source: Rummagene, which extracts columns of genes from supplementary tables. Genes are given as human symbols even where the study used another organism, and not in the table's order.

Genes (16): CCL22, IL18, CCL2, CCL7, IL10, IL11, IL17A, CCL21, CCL5, IL22, IL6, CXCL12, IL1B, CXCL8, CXCL13, CXCL5
Column: fonc-12-969866.nxml--Cytokine
Caption: TNF-α may be one of the markers for its diagnosis, efficacy, and survival ( **Table 2**)  Biological functions of cytokines in GCTNF-αTGF-βTGF-β1IL-1IL-1αIL-1βIL-6IL-10IL-11IL-12IL-17IL-17AIL-18IL-22IL-32IL-33CXCL8CXCL5CXCL12CXCL13CCL5CCL2CCL7CCL21CCL22

Paper: PMC9521037
